Paper: PMC11951553
Gene lists read by software from the paper's tables and supplementary files (Rummagene). Names were converted to human gene symbols, whatever the organism studied; row order is not kept.

Column: 12864_2025_Article_11500.nxml-Table_2-Protein_name
Genes (31): FXN VDAC3 SDHC KIF2B DLD SDHA ENO3 NDUFB9 UQCRFS1 APOA1 UQCRC1 AGT NDUFA6 TEKT3 TEKT1 NPC2 NDUFB7 APOB DRC4 COX4I1 SDHB ATP5F1D AK9 NDUFS8 TEKT2 ENO4 ADPGK SPAG6 ATP1B1 ALDOB POR
